Paper: PMC9305019
Source: Rummagene, which extracts columns of genes from supplementary tables. Genes are given as human symbols even where the study used another organism, and not in the table's order.

Column: mmc1.xlsx-TableS3_v2_IG_RJB_AE_Platform_S-Unnamed_0
Caption: Supplementary Data
Genes (1440): AADAC, AAK1, AARSD1, AASDHPPT, ABCA10, ABCA5, ABCC2, ABCC3, ABCC4, ABCG5, ABCG8, ABHD10, ABHD12, ABHD14A, ABHD3, ABHD4, ABHD5, ABHD6, ABI2, ABLIM1, ABTB2, ACAA1, ACACB, ACAD11, ACBD4, ACE, ACKR4, ACOT13, ACOX1, ACSF2, ACSL6, ACSS1, ACTB, ACTN1, ACY1, ACY3, ADA2, ADAMTS9, ADCY9, ADGRG6, ADH1C, ADH4, ADI1, ADIRF, ADK, ADM, ADORA2B, ADRA2A, ADTRP, AFMID, AGMAT, AGPAT2, AGPAT5, AGRN, AHCY, AHNAK, AKAP19, AKR1B10, AKR1C2, AKR7A3, ALDH1A1, ALDH1B1, ALDOB, ALDOC, ALG3, ALG8, ALKBH2, ALPI, AMFR, AMN, ANGPTL4, ANK3, ANKAR, ANKRD16, ANKRD22, ANKRD40, ANO6, ANPEP, ANXA13, ANXA3, AOC1, AP3S1, AP4M1, APMAP, APOA1, APOA4, APOB, APOBEC1, APOC2, APOC3, APOL1, APOL4, APOL6, APOLD1, APPL2, APRT, AQP1, AQP3, AQP7, ARFGEF3, ARG2, ARHGAP17, ARHGAP35, ARHGAP8, ARHGEF10L, ARHGEF16, ARHGEF26, ARHGEF38, ARID3A, ARID5B, ARL14, ARL2BP, ASAH2, ASB13, ASCL2, ASPG, ASS1, ATAD2, ATF7IP, ATG4D, ATP1B3, ATP2C2, ATP6V1G1, ATR, ATRAID, ATRN, ATXN10, AXDND1, AXIN2, B3GALT6, B3GNT5, B4GALT7, BACC1, BACE2, BAIAP2L2, BANF1, BBLN, BBS4, BCAS2, BCKDHA, BCL11A, BCL11B, BCL2, BCL2L15, BCL7A, BCL9L, BCO1, BCR, BEX2, BEX3, BEX4, BID, BIK, BIN1, BIRC3, BLMH, BMP3, BMP8B, BMS1, BNIP3, BNIP5, BOD1, BOP1, BPGM, BPNT1, BRIX1, BST1, BTBD8, BTC, BTD, BTG2, BTNL3, BTNL8, BZW2, C11orf24, C12orf57, C12orf76, C15orf61, C1orf116, C2CD4B, C2orf72, C3orf85, C6orf132, C6orf52, C6orf62, C7orf25, C8G, C8orf33, CA9, CABLES1, CACFD1, CACNB2, CAD, CADM1, CAMK2D, CAMSAP1, CASP7, CBFA2T2, CBFB, CBR1, CBX1, CBX7, CCDC149, CCDC167, CCDC34, CCDC68, CCDC71L, CCL14, CCL25, CCL28, CCND1, CCND2, CCNG2, CD320, CD36, CD44, CD47, CD55, CD74, CD81, CD9, CDC123, CDC42BPG, CDC42EP5, CDCA3, CDCA7, CDHR2, CDHR5, CDK1, CDK4, CDK6, CDKN1A, CDKN1B, CDKN1C, CDKN2B, CDKN2D, CDR2L, CDS1, CEACAM1, CEL, CELF2, CENPVL3, CENPW, CEP41, CEP68, CERK, CERS6, CES1, CES2, CFAP221, CFAP36, CFAP44, CFB, CFI, CFLAR, CFTR, CGN, CHD1L, CHD6, CHDH, CHRM3, CHST6, CIDEB, CIDEC, CITED4, CKAP4, CLEC16A, CLNS1A, CLPB, CLU, CMAS, CMBL, CMTM8, CNGA1, CNKSR3, CNN3, COA1, COBL, COL1A1, COMT, COMTD1, COQ10A, COQ2, COQ3, COQ7, COQ8A, CORO2A, COXFA4L3, CPA2, CPEB4, CPLANE1, CPT1A, CRACD, CREB3L3, CREM, CRIM1, CRIP1, CRYM, CSKMT, CSNK1E, CSRNP3, CSRP1, CSTF2T, CTPS1, CTSD, CTSF, CTSL, CUEDC2, CUTC, CXXC5, CYBRD1, CYP2C19, CYP2C9, CYP2J2, CYP2S1, CYP2W1, CYP3A4, CYP3A5, CYP4F12, CYP4F2, CYP4F3, DAB1, DACH1, DACT1, DAPK2, DCTD, DCTPP1, DCXR, DDA1, DDAH1, DDOST, DDX10, DEFA5, DEFA6, DENND11, DEPDC7, DGAT1, DGAT2, DGKA, DHCR7, DHRSX, DHX57, DIMT1, DKC1, DLST, DMBT1, DMD, DNAAF5, DNAJA1, DNAJB9, DNAJC13, DNAJC30, DNASE2, DOK4, DPH5, DPH6, DQX1, DSG3, DST, DTD1, DUSP1, DUSP3, DUT, DYNC2I1, DYNC2I2, DYNLT3, DYRK4, E2F5, EBPL, ECE1, EDC3, EDN2, EDN3, EEF1AKMT1, EEPD1, EFNA4, EGLN1, EGLN3, EHBP1L1, EHD4, EHF, EHMT2, EIF2AK4, EIF2D, EIF3E, EIF4A3, ELAC2, ELAPOR1, ELMO3, ELOVL6, EMG1, EMP1, EMP2, ENAH, ENOPH1, ENPEP, ENPP1, ENPP7, ENTPD5, ENTPD8, EPAS1, EPB41L3, EPB41L4B, EPHB2, EPHB3, EPHB4, EPN3, EPS8L3, ERAL1, ERBIN, ERG28, ERI3, ERO1B, ERRFI1, ESPN, ETS2, ETV4, EVA1A, EXOG, EXOSC5, EXOSC7, EZR, F10, F2RL1, FAAP20, FABP1, FABP2, FAM13A, FAM174A, FAM174C, FAM3D, FAM89B, FAR2, FARP1, FARSB, FBP1, FBXO2, FBXO21, FBXO32, FBXO44, FBXO48, FBXO5, FBXO6, FBXW5, FERMT1, FERMT3, FGD4, FGF9, FGFR4, FGFRL1, FGGY, FHIP2A, FKBP1B, FKBP5, FLCN, FLVCR1, FLVCR2, FLYWCH2, FMO5, FNDC3B, FOCAD, FOLH1, FOXA3, FOXK1, FOXO3, FRAT1, FREM1, FRK, FRMD3, FUOM, FUT8, FXN, FYB2, FYN, GABARAPL1, GABARAPL2, GABRA4, GADD45B, GAL3ST1, GALNS, GALNT12, GALNT4, GALNT6, GAS2L1, GAS2L3, GAS6, GBP3, GCA, GCDH, GCH1, GCLM, GCNT3, GCSH, GDA, GDPD2, GDPGP1, GGT7, GK, GLRX, GLUL, GLYCTK, GMNN, GNA11, GNAI1, GNG10, GNG12, GOPC, GOSR2, GOT2, GPA33, GPAT3, GPATCH11, GPC4, GPD1, GPHN, GPR137B, GPR160, GPR35, GPRC5A, GPRIN3, GPT, GPX2, GRAMD1A, GREB1L, GRK5, GSAP, GSN, GSPT2, GSR, GSTA1, GSTA2, GSTA4, GSTO2, GUCA2B, GUCD1, H1-2, H2AX, H4C3, HACD2, HAPLN4, HDAC2, HELZ2, HEPH, HES1, HEXIM1, HIF3A, HIKESHI, HILPDA, HIP1R, HIPK3, HKDC1, HLA-DMA, HLA-DQB1, HLA-DRA, HLA-DRB1, HLA-DRB5, HLTF, HMBS, HMGA1, HMGB3, HMGN3, HNF4G, HNMT, HNRNPA1L3, HOMER2, HOMEZ, HPGD, HPS5, HRCT1, HRH1, HSD17B2, HSP90AB1, HSPA1A, HTR1D, HYAL2, HYCC2, ID1, ID3, IDH2, IFI16, IFI30, IFITM3, IFNLR1, IFT38, IFT57, IGF1R, IGFBP2, IL17RB, IL22RA1, ILDR1, IMMP1L, IMP4, IMPA2, IMPDH2, INAVA, INF2, ING4, IPMK, IPO5, IQCB1, IQGAP2, IRAK1BP1, IRF2BP2, IRF8, IRS2, ISG15, ISG20, ITGA6, ITPA, ITPKA, ITPR3, IYD, JDP2, JMJD8, KALRN, KAT2A, KAZALD1, KCNE3, KCNJ13, KCNJ2, KCNK5, KCNK6, KCTD7, KDM5B, KDM8, KHK, KIF1C, KIF27, KLC4, KLF4, KLF6, KLHL23, KLK1, KPNA2, KREMEN1, KRT20, L3MBTL3, L3MBTL4, LACC1, LAMA3, LAMB1, LAMB2, LAMB3, LAMC1, LAPTM4A, LAPTM4B, LBH, LBX2, LCT, LDHA, LDHB, LEAP2, LFNG, LGALS2, LGALS3, LIPA, LIPH, LITAF, LMO4, LMTK1, LPAR2, LPCAT2, LPGAT1, LPIN2, LRAT, LRFN3, LRIG1, LRIG3, LRRC19, LRRC8A, LSG1, LSM2, LURAP1L, LYRM1, LYRM4, LYRM9, LYSMD2, LYZ, LZTS3, MACROD1, MACROH2A2, MAD2L2, MAF, MAGED2, MAGEH1, MALL, MAML3, MANBA, MANEA, MAP2K6, MAP3K20, MAPK3, MAPKAPK3, MAPKAPK5, MAPKBP1, MARCKSL1, MAST2, MATN2, MCF2L, MCL1, MCRIP1, MDK, ME1, ME2, MEAK7, MED15, MED30, MEIS2, MELTF, MEP1A, MEP1B, MGAT3, MGAT4B, MIA2, MICAL1, MICAL2, MICALL2, MIDEAS, MLEC, MLXIP, MME, MMP15, MMP28, MNAT1, MNX1, MOGAT2, MOGAT3, MORN2, MOSPD3, MPHOSPH6, MPLKIP, MPV17L, MR1, MRO, MRPL12, MRPL24, MRPL38, MRPL4, MRPL50, MRPL9, MRPS23, MRPS27, MRPS28, MRTO4, MS4A8, MST1, MT1A, MTTP, MTURN, MUC12, MUC13, MUC17, MUTYH, MXD1, MYADM, MYB, MYBBP1A, MYC, MYEF2, MYH14, MYL6B, MYO10, MYO15B, MYO1A, MYO1C, MYO5C, MYO7B, MYORG, MYRFL, NAALADL1, NAALADL2, NABP1, NAGA, NAIP, NAP1L1, NARS2, NAT2, NAT9, NBDY, NBEAL2, NCKAP5, NDN, NDUFAF2, NDUFAF4, NDUFAF8, NECTIN1, NELL2, NENF, NET1, NFE2L3, NFIC, NFIX, NFRKB, NGEF, NHERF1, NHP2, NHSL1, NIBAN2, NIP7, NIPAL3, NIPSNAP2, NLK, NLN, NME2, NME4, NMNAT3, NOB1, NOC3L, NOP14, NOP16, NOPCHAP1, NOS2, NOSIP, NOTCH1, NPC1L1, NPM1, NPNT, NQO1, NR1I2, NR4A1, NR4A2, NRARP, NRBP2, NRDE2, NREP, NSDHL, NSMCE3, NSUN7, NT5E, NTHL1, NTN4, NUBPL, NUDCD2, NUDT11, NUDT16, NUFIP1, NUP160, NXT1, OAT, ODC1, ODF2L, OLFM4, ORC5, OSGIN1, OTULINL, OXT, P4HA1, P4HB, PAAF1, PAFAH1B3, PAFAH2, PAG1, PAK1IP1, PALM3, PALS1, PANK3, PAPSS1, PAPSS2, PAQR4, PAQR7, PAQR8, PARP1, PARS2, PC, PCCB, PCK1, PCK2, PCLO, PCNX1, PCSK5, PCYT2, PDCD11, PDCD7, PDCL3, PDE4DIP, PDE9A, PDGFA, PDK3, PDK4, PDLIM2, PDP1, PDXK, PDZD7, PDZK1, PDZK1IP1, PELI2, PEPD, PEX39, PFDN4, PFKFB3, PFKFB4, PFKM, PFKP, PFN2, PGAP1, PGGHG, PGM2L1, PHACTR1, PHC1, PHF1, PHLDB2, PHLPP1, PHLPP2, PI4K2B, PIGU, PIK3C2B, PIK3C2G, PIK3R1, PIM1, PITX1, PIWIL2, PKDCC, PKIB, PLA2G10, PLAAT3, PLAC8, PLAGL1, PLAU, PLCB1, PLCG1, PLD1, PLEC, PLEKHA2, PLEKHB1, PLEKHG1, PLEKHM1, PLIN2, PLPP1, PLS1, PLS3, PLXNA3, PLXNB2, PMEPA1, PMP22, PNO1, PODXL, PODXL2, POLR1B, POLR1C, POLR2F, POLR2M, POP5, POR, PPAN, PPARA, PPP1R1A, PPP1R1B, PPP1R3E, PPP1R9A, PPP2R5D, PPP6R1, PPRC1, PPT1, PRAP1, PRCP, PREP, PRKAB2, PRKCB, PRKG2, PRKRA, PRMT1, PRMT6, PROM2, PROX1, PRPS2, PRR15, PSD3, PSD4, PSENEN, PSMD14, PTGR1, PTK6, PTMS, PTPMT1, PTPRD, PTPRH, PTPRN2, PTPRR, PTRH2, PXN, PYGO2, QTRT1, RAB11FIP2, RAB15, RAB17, RAB1B, RAB3D, RAB4B, RAB8B, RAMAC, RAMP1, RAP1GAP2, RARRES2, RASA4, RASEF, RASGEF1B, RBP1, RBP2, RCAN1, RCAN3, RCL1, RCN1, RCN2, REEP1, REEP3, REG1A, REG1B, REPIN1, RETSAT, RFFL, RFX3, RGMB, RGN, RGS2, RHNO1, RHOB, RHOBTB2, RHOC, RILP, RIOK3, RIOX2, RIPK3, RNF125, RNF130, RNF180, RNF185, RNF19A, RNF19B, RNF20, RNF217, RNF43, RNH1, ROR1, RORA, RPAIN, RPIA, RPL10A, RPL12, RPL13, RPL15, RPL17, RPL22L1, RPL24, RPL26, RPL26L1, RPL3, RPL30, RPL32, RPL35A, RPL39, RPL5, RPL7A, RPLP0, RPS10, RPS12, RPS14, RPS19, RPS2, RPS24, RPS27A, RPS3, RPS3A, RPS4X, RPS4Y1, RPS5, RPS6, RPS6KA1, RPS8, RPS9, RPSA, RRAS, RRM2, RRP12, RRP15, RRS1, RSRC1, RTL8A, RUVBL1, RWDD2B, RXYLT1, S100A14, SACK1F, SAMD10, SAMD13, SAMD4A, SAMD5, SAMD9, SAR1B, SARS2, SAT2, SCAMP1, SCAMP5, SCARB1, SCD, SCIN, SCML4, SCNN1A, SCTR, SDC1, SDCBP2, SDE2, SDHAF4, SDR16C5, SEC14L2, SEC16B, SEC22C, SEC24A, SEC24D, SELENOI, SELENOM, SELENOP, SELENOW, SEMA3B, SEMA3C, SEMA6D, SEPTIN6, SERINC5, SERPINA1, SERPINE2, SERTAD1, SESN1, SESN2, SESN3, SESTD1, SETD6, SEZ6L2, SFI1, SFRP5, SFXN3, SGK1, SGMS2, SGPP2, SGSM3, SH3BP4, SHBG, SHLD2, SHMT2, SHOC2, SHROOM3, SI, SIAH2, SIDT2, SIPA1L2, SIRT2, SIX5, SKA2, SLC12A2, SLC12A9, SLC13A1, SLC13A2, SLC15A1, SLC16A1, SLC16A4, SLC1A1, SLC22A5, SLC23A1, SLC25A15, SLC25A20, SLC25A21, SLC25A23, SLC25A25, SLC25A26, SLC25A33, SLC25A34, SLC25A44, SLC25A45, SLC26A2, SLC26A3, SLC28A2, SLC2A13, SLC2A2, SLC2A5, SLC30A4, SLC31A1, SLC31A2, SLC34A2, SLC35D1, SLC35G1, SLC38A1, SLC38A11, SLC39A4, SLC41A2, SLC46A1, SLC46A3, SLC4A8, SLC51B, SLC52A1, SLC5A1, SLC5A11, SLC5A9, SLC6A19, SLC6A20, SLC6A4, SLC6A8, SLC71A1, SLC7A5, SLC7A7, SLC7A9, SLC9A1, SLC9A2, SLCO4A1, SMAD6, SMARCA1, SMARCAD1, SMARCB1, SMARCC1, SMIM29, SMIM8, SMLR1, SMOC2, SMPD3, SMTN, SNORC, SNRPN, SNTB2, SNX18, SNX24, SOCS1, SORBS1, SORBS2, SOWAHA, SOWAHC, SOX13, SOX4, SOX6, SOX9, SP5, SP6, SPAG16, SPATA7, SPATC1L, SPICE1, SPINK1, SPSB1, SPTAN1, SRC, SREBF1, SRFBP1, SRM, SRPK1, SSB, STAMBPL1, STARD10, STEAP2, STEAP3, STK17B, STK33, STK38, STX12, STX7, STXBP5, SUCO, SULF2, SULT1A1, SULT1E1, SULT2A1, SUMO2, SURF2, SURF4, SUSD6, SVBP, SWAP70, SYCE1L, SYDE2, SYNC, SYPL1, SYT13, TAF8, TATDN1, TAX1BP3, TBC1D4, TBC1D8, TCEA2, TCEA3, TCEAL1, TCEAL4, TCEAL9, TCF7, TCN2, TDP2, TEAD1, TENT5A, TEP1, TFAM, TFEB, TFF3, TFPI, TFRC, TGFA, TGFBR3, TGIF1, TGM2, THSD4, THYN1, TIAM2, TIGD3, TIMP2, TIPARP, TJP2, TKFC, TLE2, TLE3, TLN2, TM4SF1, TM4SF20, TM4SF4, TM4SF5, TM6SF2, TM7SF2, TMA16, TMBIM1, TMC5, TMCC3, TMED1, TMEM120B, TMEM123, TMEM150B, TMEM150C, TMEM171, TMEM184A, TMEM216, TMEM223, TMEM230, TMEM236, TMEM238L, TMEM253, TMEM267, TMEM35B, TMEM37, TMEM63A, TMEM86B, TMEM9, TMPRSS15, TMPRSS4, TNFRSF1B, TNFRSF25, TNIP2, TOB1, TOB2, TONSL, TOP1MT, TOP6BL, TP53BP1, TP53I3, TPBG, TPPP3, TPSG1, TRABD2A, TRAF5, TRAK1, TRAM2, TRANK1, TRAP1, TREH, TRERF1, TRHDE, TRIM14, TRIM24, TRIM31, TRIM54, TRIT1, TRMT1, TSEN2, TSPAN6, TSR1, TTC27, TUBB2A, TULP3, TUT4, TXNIP, TYMP, TYW1, TYW3, UBE2D1, UBE2Q2, UGT1A1, UGT2A3, UNC5CL, UNC93A, UNG, UNK, UQCC4, USP11, USP2, USP36, USP9Y, UTP25, VAMP5, VAV2, VDR, VGLL4, VIL1, VNN1, VWA2, WDR3, WDR49, WDR74, WHRN, WLS, WWC1, WWC3, XDH, XPNPEP2, XPO5, YEATS4, ZBTB20, ZBTB38, ZBTB7B, ZCWPW1, ZDHHC18, ZDHHC2, ZFHX3, ZFP36L2, ZFYVE1, ZFYVE28, ZG16, ZMYM4, ZNF107, ZNF121, ZNF22, ZNF248, ZNF253, ZNF32, ZNF362, ZNF428, ZNF462, ZNF503, ZNF512B, ZNF599, ZNF630, ZNF703, ZNF708, ZNF710, ZNF768, ZNF780A, ZNF814, ZSCAN18, ZSWIM5, ZSWIM8, ZZEF1
